Gene lists read by software from the paper's tables and supplementary files (Rummagene). Names were converted to human gene symbols, whatever the organism studied; row order is not kept.

Genes (2039): NPSR1, EDIL3, DST, IDH1, ZNF532, TBC1D8, GALNT18, UFM1, SNX8, PNPLA1, CHCHD3, NPBWR1, HIBCH, COL9A1, RBM20, SHQ1, OR11G2, DENND10, SLC28A2, DGKI, NCOR2, GADD45G, SEC14L1, CLEC4F, KDELR3, HEPHL1, TSSK4, IFIT1, ACYP2, NR2E1, MRPS27, SERPINI1, ELFN1, FAM110B, LIAS, CIB4, ZKSCAN1, CHST3, TMEM132E, IGF2R, SHISA2, RUNX1, MINAR2, HBZ, RCAN1, FRRS1, HOMEZ, ATG4A, RALB, FGD6, FNTB, CUL2, IL25, ZNF516, MAP7, ADGRD1, USP38, MAP3K21, LRRC56, CNBD1, CLDN10, RNF31, TDRD7, FSTL5, FRMD3, TRAPPC3L, MYO18B, USP31, SPA17, PPP1R7, ESYT3, C5, TRPC1, EPS15L1, PRKD3, SAXO5, IKZF2, MX2, GTSE1, MAGI2, NPAS2, MLPH, DISP3, PCDH15, CCDC150, UXT, ADAMTS3, TBC1D2B, IRAG1, SH3PXD2B, CNIH4, AMOTL1, CALR3, AP3B1, NPM1, CREB3, LRRC20, GALNT13, COPS8, PKHD1, VPS8, MAP2K1, ADD2, OFD1, PGAM1, HCN4, ADAM12, BCAS4, SCAI, DCLK1, PRORP, MGLL, CTNNA3, TESPA1, ADAMTSL1, ZNF608, SYCE1L, PARD6B, MPP3, DNAJC10, SND1, NEGR1, POU2AF3, LEP, DNAH7, COX5B, SLC24A4, SMC3, PPP1R3C, GSTA2, NFATC4, TMEM163, PATJ, IL2RB, ZNF322, PMF1, INTS9, EMC2, MITF, RPL21, CAVIN2, PHB2, PPP2R2C, ADGRL4, MAP3K4, ZNF607, CEP152, ADCY4, FCMR, GRK5, MBNL1, SIAH2, CCN4, SLC10A6, GTF2E2, OTOA, APTX, CDC42BPG, ICE1, MRPL22, IPO4, SMYD3, NNT, FLNC, CFAP251, SMURF1, LIMA1, MAGEB10, CELF6, SPATA18, GPR12, FAM111A, ZNF114, GPT2, SPATA9, PUS7L, LIMK1, ARHGEF9, GALK2, FRMD6, VMP1, VPS35L, FNBP4, MORF4L2, ABCC2, MPPED2, FCGBP, GRM1, IL7, PGPEP1L, ICA1, SLC25A20, KIAA1549L, AXDND1, MN1, KCNK5, CHRNA7, PFDN1, BICC1, FARS2, GPATCH1, GRID1, TSPAN3, MRC2, RYR2, WLS, TES, HSPB3, TLN1, NDUFA5, MCTP1, CDH17, SULF2, FOXP1, BOD1L1, NDUFAB1, CYB5D2, TTC13, LRRC39, CRACR2A, ACSF3, STAB2, AASS, KIF15, IFNK, IQUB, PFKFB4, PALM2AKAP2, ERCC8, TMEM38A, LRRC2, SPTBN1, GDPD4, PFDN4, RRP12, PTCD2, ITSN1, GNPDA1, RSPO4, DCAF6, DNAJA1, NR2F6, XPNPEP1, RP2, CDON, BEND5, HNF1B, SERPINF1, COQ8A, YIPF5, NOS1, MDGA2, COL14A1, PRDM11, RUFY3, GRIA2, HIVEP3, MXRA5, FEZF2, ANKAR, TENM2, CFAP47, PEAK1, IMPA1, MAD1L1, RHBDF1, LMTK3, IER5, EHBP1, CDC26, SLC38A6, FAM180A, CCNG1, COG3, CYTH1, CCSER1, MAP3K20, STOML1, CCDC54, PPP3CA, NTAQ1, TAFA5, HMGCR, ANGPT1, HSPH1, ZNF445, KCNMB1, TENM4, S1PR5, ACACB, KIFAP3, ETS1, ARB2A, DDIT4, MYL3, GALNT10, AQP1, COL26A1, GABBR2, MRPL11, VEGFA, SPATA6, LCORL, OR52P1, KIAA2012, PIK3C2G, PTER, OPRK1, ZNF326, NOS1AP, GTF2F2, PTPRK, PLPP1, CCDC88B, OR10A4, SLITRK3, STK3, SACK1C, KCTD1, ZNF449, POPDC1, NCCRP1, CA8, MARCO, CYYR1, SLC7A13, PC, NRG1, COPB2, OR2M5, KCNK3, PCCB, SFTPC, DNAH17, FAM13A, STYXL2, IGSF3, AZGP1, TMEM11, ERAP2, COL3A1, ATAD5, NTRK3, ABR, SRGAP1, TMEM35B, RBPMS, STAC, TRAPPC9, KYNU, C16orf54, HUNK, FAM3D, SLC22A17, KSR1, BPIFC, ADAMTSL4, COL11A1, ASTN1, PARD3, RUNDC3B, IL10RB, RPL32, IVL, CLEC2A, HMCN1, XKR4, ZFPM2, DMD, GPC6, KBTBD12, SLC22A10, GIT2, HOMER1, RPS25, NRK, SLC44A1, ZDHHC16, ASB15, HOXC13, BMP5, PSD3, CLN8, ATP8B4, SLC25A44, TMPRSS11E, CDC42BPA, TRPC4, COMMD7, CLEC19A, UTP15, MYH10, ANO3, PIP4P1, MED10, KBTBD7, STK4, CACNA1G, WT1, FBXL13, TET2, RAB32, RASGRP3, RGS7BP, OAS1, SERAC1, RBBP5, MAML2, CNTN6, DLG2, TYRP1, TNIP3, AKAP7, C1orf94, SLC16A10, TXN, ARHGEF6, SNX15, DNAJC12, KIF4A, PIN4, CTNND2, WDR41, PRKAG2, ZSCAN25, C1QTNF1, TNF, CTSO, WNT3A, JMY, TNFAIP1, CCNY, LRRC7, FTH1, CYP1B1, ABHD8, OPCML, SLC25A13, ASNSD1, SINHCAF, EFEMP1, SFSWAP, ALCAM, ST6GALNAC2, NRG3, RPS3, NHERF1, GCLC, SH2D3A, GRID2, TMEM233, UBE2QL1, TM2D2, MGAT4B, KLHL32, MYBPC2, HIBADH, TRIM46, PRELID1, CFAP45, RPA1, RNASEH2B, TRAK2, HCN1, VWF, ADAMTSL3, IQCJ-SCHIP1, ZFAT, KLRK1, MAN2A1, SOX1, KCNT2, SMG5, EHD1, KCNJ4, UNC13C, LPP, IRX6, MSMP, PKIA, SLC38A9, MAD2L1, DTX4, GUCY1A1, TRAPPC11, FKBP15, PAWR, TP53BP2, NUDT3, FAM47E, FTCDNL1, MYO3A, S100A11, FCRLA, TTC38, PDCD5, LMO7, MGAT5B, NUDT9, SORL1, NUP107, HS3ST3A1, PIBF1, PRR16, RELN, CACNB2, PLCB1, SGCD, WASHC3, PRICKLE2, CD163, RGMB, GRXCR2, ZNF354A, ATP13A5, LYRM4, TMEM177, GJC3, TRAP1, C8orf88, ZDBF2, ZNF208, SCIMP, PRKD1, YJEFN3, CREB5, COTL1, ESX1, CUX2, POT1, RNLS, RIGI, METTL22, MATN4, RMDN2, VRK3, ITGA8, EPHA5, MARK4, NAALAD2, MRPS9, SLC25A32, GNB4, PDGFRL, LIG1, CELA1, CDNF, NELL1, EEPD1, SOX14, LIX1, WFDC10A, MRAS, ZKSCAN7, SVOPL, CPNE5, PPA2, RTP3, SOD3, MAGEB17, GNPAT, DUSP10, PGK2, DNASE1, THBS2, ANAPC16, LPCAT2, PCOLCE2, SLC24A2, TIGD3, DENND1A, COLEC12, LRRC8A, PARM1, GALNT2, SYN3, MAPK14, ADCY10, MYOC, TMPRSS15, DPY19L3, OTOP3, CALCR, TDG, ID4, SEPTIN10, ORC6, GNMT, MAPKAP1, PDHB, ASXL3, DMRT1, WDR89, UPF1, WDR70, ZBTB49, GRM3, NHERF2, CKAP2, KLHDC8A, BSG, RGS16, ADTRP, PHACTR1, XCR1, LMOD2, PPP1R15B, ZNF264, FOXJ2, ADAR, TIMM50, RNF14, ANKRA2, SUGCT, PAX1, MTUS2, HAND1, NYAP2, SUCLG1, EPB41L5, TRIM77, XYLT1, NXF3, MSH3, FAM124B, PRSS58, PTPRN2, DCN, PRPF40A, SLC71A2, PHF21A, SAMD3, STRN, ATG2A, SMAP2, MRPL33, NPTN, DLAT, MED28, GUCY1A2, ADAMTS15, WDFY2, ETV1, CX3CR1, NID1, REC8, MLH1, SNX19, C2CD2, SART1, EIF6, SLC2A9, PDCD6IP, ZKSCAN4, SYT13, TMEM160, CEBPZ, PSEN2, CAMK4, TNFRSF21, TSPAN15, EPHX1, SNED1, PHETA1, HEXIM1, INSR, PACSIN1, TRPV6, NT5C3A, AGFG1, ELSPBP1, MRPS28, ZYG11B, GEM, MACROD2, SELE, SAAL1, TRPM6, NAV3, ZNF595, CFTR, DCK, BCL11A, SH2D1B, MTRF1, TBC1D16, PRRT4, KLHL42, GTF2F1, NLN, WIPI1, PLPP4, TANGO6, PLCL2, TRAK1, DELE1, BTNL9, C9orf72, ERC2, EIF2AK3, CD5, TRMU, ST6GALNAC5, LRP1B, NDUFA12, CGN, SLC13A5, TMEM128, NCR3, MTARC2, RRM2B, AK4, POGZ, TCF7L1, GTF3C5, FAM111B, ABCA8, HDAC4, CNTN5, DZANK1, LRRIQ3, STMN4, HDAC9, WWOX, SERPINF2, DIO3, LARP1, DSG1, NT5C2, WDFY4, COL15A1, ASB18, MARK1, SPCS3, FOSL1, CDK15, CNPPD1, ARPC1A, OR2L2, PWP1, SH3RF2, TTLL8, PLA2G4B, POGLUT2, PPP2R5D, QRSL1, IL4R, GRIN2D, GPR39, LRRTM3, GABPB1, FANK1, MAX, COLEC10, KIF19, NAALADL1, ZNF639, MED6, KRTCAP2, NPAS4, PIGR, AHI1, PLEKHH2, RPS4X, MSTN, ITCH, APPL1, CDH15, MDC1, TCERG1, PABPC4, TOMM34, TTC9, COIL, AGBL3, MKX, APBB1IP, THSD4, ANKS1B, IFIT3, EPS8, LYZL6, NPVF, EPHB3, CLEC20A, PTPRG, CYTL1, TEX13A, CDH7, TYW3, LAMA2, DPP10, SORD, SEL1L2, MGME1, SIPA1L3, SLX4, PDZD8, HAS1, CAPN2, RAB37, DAPK1, SLC44A5, MEDAG, DSC1, KLHL33, SLC17A8, TPST1, TENM3, ENTPD7, COMMD9, MYO7A, EFS, ALG9, TRIM71, TLX3, FAT4, HPS1, PIP4P2, CD82, CEP112, FRMD5, LEO1, RHBDD1, COL5A2, DHRS7B, MRPS35, GSS, ARHGEF17, USP6NL, ST8SIA1, KCNU1, TMC2, CNTNAP2, PRSS37, DAB1, SPTBN5, KIAA1549, NEFH, SHISA6, SIMC1, ULK2, DAB2IP, CMTM8, LDB2, DCX, PABPN1, EPHA10, RPL12, ZNF804A, BDNF, COX15, SLC8A1, ALS2CL, MYL9, NUDCD1, MANSC4, RBM27, PENK, MPP7, KHDRBS3, MTSS1, POR, TLCD4, WSCD1, NTNG1, OVGP1, EXT1, CAT, ARID4B, ACVR1C, SLC16A7, CDH18, FBXO32, ALDH3A1, PLEKHA2, DLG3, PLCE1, INSIG2, DPYSL2, HCN2, REM1, SPN, ENGASE, ABCA6, EMC9, SYNE1, ITIH2, CNPY3, SLC35E1, POU2F2, AUTS2, PLSCR4, PRRC2C, SELENOT, ZNF827, SLC25A37, LRRC66, ZNF805, PALMD, ST3GAL1, TBC1D22A, KPNA7, TM7SF3, TMPRSS11A, USP37, KRT80, DOCK7, EPHA3, LRP4, ABCA9, PTPN14, WFDC11, OSR1, PNPLA6, ATXN10, CRB2, GAS2, OTUD7A, ACSS2, SORBS1, CORIN, EXPH5, EXOSC2, XAF1, ACTR6, LYG1, ZFP3, TACR2, TAC1, LTBP1, TMEM114, RBM28, DOK5, RIN2, SLIT2, WBP2NL, JAK3, SLC30A3, TMEM132D, SCYL3, SPDEF, OSGEP, DLL3, MORN5, SSTR3, DIPK2B, TACC2, POPDC3, LRIG2, ZPBP, MAP2K6, MALRD1, DRAP1, TRIP10, TRIM13, MPG, COMMD2, TEKT3, CLEC12A, EXOC3L2, ADGRE3, TENM1, ZZEF1, NEK5, MDGA1, USP45, HSD11B1, DZIP1, BTAF1, ERMAP, MMS19, FAT3, DPF3, EIF3B, TCERG1L, STN1, ARV1, FSIP2, PLXNA2, AGBL2, ACBD4, LEFTY2, HNMT, NECAB3, GTF3C1, BRPF3, ADGRF4, GNA14, LIMCH1, VPS37C, COL8A1, RAB33B, SLC1A7, ABCA5, NME8, NUMB, ENDOD1, CRYBG3, INA, RBMS3, USHBP1, CAPN6, FANCB, RUNX2, PRKAR2A, HPN, FRYL, GAS2L3, MAP3K1, DAPL1, SFMBT2, C3, TAFA4, THNSL2, PRMT6, RPL7, GNAQ, MYCBP2, FSD1L, VCAN, MACC1, XPNPEP3, PGBD5, ATP2B4, DCPH1, L2HGDH, HEXA, CHL1, HK1, LRFN2, TNNI3K, IGBP1, TRPC6, TMEM164, CC2D2A, AKAP11, LIPC, KLHL35, NANP, TMEM170B, FLOT1, IFT22, MAPKBP1, CLCN5, TNR, BABAM1, PAM, MGAT5, TEFM, SRP14, ITPR2, PREX1, KALRN, GC, KCTD6, LTB, SLC2A13, ST6GALNAC3, UFL1, EIF1, KCNQ5, TUBG2, NDRG1, FOXM1, USP11, PITX1, ZFP62, PPP1R3G, SLC19A3, NPW, MYPN, IGFBP4, SCARB1, BTF3, NEBL, PIAS2, CXADR, TTC21B, CDH12, MISO1, IL1RAP, TNC, WASHC1, TBC1D19, RAN, PGAP1, MED26, NOL4, NMUR2, LMNTD1, FCRLB, FBN1, TPTE2, STEAP3, TRIM34, MCHR1, MUSK, ZNF300, PALB2, POLR3B, RIPK3, MYH13, CRYBG1, TNS3, HK2, DBT, C9, AKAP12, TNKS, FOXN4, DMXL1, ASAP1, GDPD5, IGF1R, CHI3L1, OR7D4, CACNA1D, PRKG2, PHYHIPL, FMNL2, SLPI, PTPRB, PCSK2, PLEKHH3, CA6, RPL4, ZC3H4, PRRG1, CCDC9, DDAH1, KRI1, MPDZ, BEX3, TMEM237, TAS2R3, CCDC170, KCNE1, CD96, CD300LG, GBA2, RHNO1, ZFP30, BTBD3, TXNL4B, TBC1D9, FXYD6, ART5, ZNF133, ADAMTS18, TRMT10B, COX10, NTRK2, DCTD, CIMIP2C, ANAPC1, CLIP4, MCIDAS, UNC13B, HAUS8, RPL34, ZNF14, MB21D2, H2AJ, RBMS1, PAMR1, CACNG2, NDUFA8, MYH7, SAC3D1, KCNJ8, CDK6, RALGAPB, PCDH8, COL28A1, XK, CTHRC1, PLEKHA7, ARHGEF4, GPR151, HTRA4, PEX13, DHX38, PSMA2, DIAPH3, PAPPA2, CFAP221, PRKCH, ADGRE1, TRAF3IP3, CBY2, EZH1, TMOD3, ACSL3, ADAMTS17, EFTUD2, ALK, ATP5PO, ARMH4, GAB2, CACNA1E, DHFR, GALNT11, GDPD2, GLYAT, TEX52, MAPT, IFNAR2, FAM187A, CTTN, MMP2, MBOAT2, PCSK5, CERCAM, FRAT2, ARMC10, DOCK1, LARP6, LRRCC1, TGFBI, WDR11, SNX18, NSMAF, DOCK4, ZNF444, SNX29, TRIM44, LAMA3, VPS13D, C20orf173, ASGR2, CHST11, FHL5, AMOTL2, NALCN, LPCAT4, ANXA10, TCHP, PKHD1L1, HS3ST4, PPFIA2, ZNF536, MYB, C1RL, KBTBD6, F2RL1, RALYL, SLCO2B1, LAMC2, KRT8, VPS41, DMP1, SUB1, LTBP2, KCNRG, ITIH5, ISLR, AGBL1, SULT6B1, ANTXR2, OR2AT4, NUP205, EFCAB12, LGI3, TASOR, PBX4, TGFA, GUCY1B1, IFIT2, ZNFX1, NEFL, TMEM63A, RBFOX1, FBLN5, TRHR, ADAMTS16, PRRX2, NWD2, SLIT1, SNX5, CHD1L, PIK3C2B, NUAK2, POLDIP2, GLRA2, CERS4, CSMD2, FRMPD1, DHRS4, PDZRN3, USP42, GRIN2B, SLC25A45, GRK1, RANBP3L, SCAP, MDH1, RASAL1, ITGA11, EIF2AK4, PTPRT, EXOC4, SMOC2, BIN2, CHODL, SFXN4, REEP5, FGGY, IMP3, TTC39C, TPP2, TGFBR3, ATP8A2, PCDH1, KIAA1671, WWC2, TIAM2, CCDC158, TPH1, SPEF2, NMRAL1, ODAD1, SLC13A4, RARB, KCNH5, GRM8, CLEC2B, MEA1, NIFK, LIPA, INPP4B, GAB1, OR2S2, SLCO5A1, TET1, MFN2, ZHX2, CCDC167, NOL11, VIP, ZNF655, TMEM156, CELF2, AGBL4, GABRB3, LEMD1, JAKMIP2, KCNMB2, SLC12A6, DYRK1B, MC3R, ICA1L, CORO2B, SERGEF, RASGEF1C, NDST4, TGM6, ZNF416, TNFRSF8, GLDC, RUSC2, FRY, ADGRF5, PDE1C, IL1RAPL2, MYO5B, KRT85, TF, DTNA, DBH, ATP10B, DHTKD1, ZDHHC5, DDX42, RGS18, P4HA3, MTCH2, FBN3, TMPRSS6, TMEM97, EVC2, PPFIBP1, TRIM11, MUC1, PIK3CB, KIAA0586, RFX8, ZMAT4, MMP16, ATG4D, ZNF689, GPR158, PML, CRB1, PIP5K1B, GPD1L, RYR3, ZNF383, CADPS, CDK14, LSM8, SPAG9, ATP5MC3, ERMN, C11orf42, COL4A5, GTF3C3, ANKEF1, ADORA1, MIPEP, IQGAP1, ACOX2, HP, LAP3, ANKUB1, INTS10, SETD7, ZBTB2, CDK7, MBD4, SLC35F2, ATP6V1C1, FSTL4, SETD3, DPYSL5, MOSPD2, LAMA4, DCP2, OVOL2, EPM2A, NUTM2D, DIXDC1, DDHD1, CANT1, CALCRL, EFNA5, L3MBTL3, ZNF507, PLCD3, VPS13C, UQCC1, TSC2, PDE1A, DAG1, CALN1, TTC29, FZD6, NRIP2, MYZAP, GLTP, SYCN, PCNX1, PIK3AP1, FBXO7, NDUFAF2, NCKAP5, PLEKHG1, GPR142, IRF6, GFI1B, PIRT, FMN1, SLC15A5, MPZL1, C1orf87, ETAA1, SLC9A9, ZC3H15, COL24A1, CHN2, NEMP2, SCN9A, ALPK1, THBS3, BUB1, EPHA6, SMYD4, QPRT, HTT, ADGRG5, STARD7, CDCA8, MOV10L1, DRC11, ZNF407, ATP4B, KRT12, FIBIN, HSPA14, ANO2, NHLH2, BNIP2, ADAM20, TM6SF2, KRTAP3-2, CNTN3, JADE3, ALS2, PRPF4, DGKG, PCDH7, TMEFF1, BGLAP, SESTD1, WNT5A, SEPTIN6, TIMP2, KCTD3, ABCC12, CSMD1, LRRC32, EFCAB13, RAC2, ZRANB3, CXXC1, DCLRE1C, ZNF358, MAPK4, GPR45, GNB5, ERGIC1, SLCO3A1, ZDHHC22, CSTPP1, CPED1, DUSP14, ZNF462, PAQR6, DROSHA, MKKS, LMX1B, EDN2, CABLES1, KATNIP, OSBPL10, FAM107A, KCND2, TRIT1, SOX5, C19orf44, CCNB1, SYTL5, ZNF792, AIF1, CDIN1, FKBP9, RALGAPA1, ELOB, FSHR, PDE8B, RNPS1, CCNC, NEDD4L, HMMR, KIF21A, SAMD4A, DCSTAMP, NDUFA7, RGS3, KCNG3, OR52W1, WDR31, FHOD3, ASCC2, AFG2B, AKR1B1, TBCA, MECOM, ATP6V0D2, SHF, SNX33, C5orf58, SPMIP2, SARDH, NAALADL2, TMEM232, NDUFAF7, DENND2A, GPR155, NOX4, ERBB4, DPYSL3, PDE4D, PHF12, MYO1D, SNCA, SYT1, CNTNAP1, CAMK1D, PRR5L, EFCAB7, TJP1, VCAM1, CDCA5, CEP15, RPGRIP1, ADGRL3, TSPAN12, CMKLR2, DLC1, RABGAP1L, SANBR, MCTP2, ANKLE1, CLIC5, GLT8D2, CHMP4A, HIGD1B, GLE1, RELT, PRTFDC1, OR4K3, CCDC102A, EPB41L4B, TYR, PHF21B, RGR, KANSL3, STRA6, OR1L6, MYCL, MYO10, UBE4B, CIT, ASB6, PLOD1, PAPLN, KLHDC3, KRT15, TINAG, SNAPC5, DYNC2H1, PRSS33, AGK, CTSC, GAN, ISX, ST6GALNAC6, KRTAP3-3, NIPSNAP2, OR2AJ1, CD47, RNF157, MYH8, ARID5B, NADK2, BCAR3, METTL15, HERC3, HPSE2, PDE3B, ARHGEF10, CABYR, ABCA10, PSME2, CHST9, RPL10, FSAF1, ICE2, NKAIN3, OR2T2, HNRNPH3, NUTM1, MYLK, ITPK1, DHX29, TPT1, SYNE2, UTP20, AK8, ABTB3, SIRPA, BTBD17, DCTN1, PLXNB1, AMPD3, DEDD, ATG12, DCC, BRD3, PDE4B, POGLUT3, CCL24, NPAS3, NLRP11, AKAP9, OR10A5, GADL1, TMEM132B, MAML3, ZNF41, LY75, SDE2, LANCL1, WDHD1, IFT20, EHD2, TJP2, CAND2, ARAP2, SORCS1, ZDHHC14, NR2C1, ZNF232, ANKS1A, BDKRB1, CEL, RABGEF1, NTHL1, PACRG, DRD1, PTPRQ, QSOX1, SLC6A2, KCNK1, ARHGEF3, UGGT1, CADM2, AAR2, PSPH, BMP2K, SOX9, PREP, NFKBIZ, KIF18B, KRTAP15-1, ERGIC3, SEC24B, NOP53, ANKRD55, CRACDL, ARHGAP15, RASGRF2, BMX, CCR10, CARD11, MYBPH, SPTLC1, UBXN4, COL4A6, PRKCE, TMEM178B, MMS22L, GALNTL6, CATSPER3, PPP2R5C, MINK1, CCDC149, TOX3, AKAP13, FAM184B, ZWILCH, ELAVL1, DDR1, SCN3A, DAAM1, SAP30L, SPINK5, KLHL3, ACTR3, ACO1, SKIC8, GDF5, ARPP21, COPB1, NKX2-5, STK38L, TTN, CCDC180, GORAB, UBE2L6, KHDRBS2, CDC14A, HSD17B12, DGKB, TMEM67, TSC22D3, MCL1, SLC10A5, TCF21, PDE3A, TDRD5, OR52B2, ATP12A, GRXCR1, ADAMTS12, IL9, TSNAX, CFL1, NLRP3, UPF2, GRAP2, RTN4IP1, MSR1, DOCK11, FRZB, ANXA2, CEP128, PEX6, MFHAS1, BCAS1, ARHGAP28, TFDP2, TACR1, RPS6KC1, TCIM, SLC37A2, KLRD1, LTA, TMEM218, SH3BP4, CDH4, MYRIP, GALNT12, PAH, SHANK2, NFIA, LGALS3BP, ARID3A, ZNF333, ATP6V1F, PHRF1, VIT, CNNM2, TMEM26, USH2A, DCUN1D4, LMTK1, ZFHX4, RNF17, LRIG3, UTRN, LOXL1, HSD17B4, XRN1, PPP2R2B, RASSF3, RAB11FIP3, GASK1A, TEAD1, ANGEL1, GRAMD1A, MFF, MORC1, HEATR1, CACNA2D2, NGDN, EYA2, PANX1, KMO, THSD7A, SLC31A2, ARHGAP24, RASAL2, NRXN3, PPIL1, CDH13, USP28, OLAH, PTPRD, OBSCN, SH3RF3, RGS6, IFNL4, NETO1, NRM, ADSL, FUT8, PSAP, OR7G3, HNRNPH1, FYCO1, NEK6, C2orf66, SELENOV, WDSUB1, LUZP2, KNOP1, NDFIP2, TRIML1, AVEN, FAM216B, BRWD3, FSTL1, TGIF2LX, RYK, ROBO1, ALG8, SETMAR, ACE2, DIAPH2, KLF7, ERCC1, TMEM202, ELMO1, RPLP1, KRT19, R3HDM1, REN, KDSR, CWC27, TAGAP, TUSC1, BMPER, NATD1, CTNNA2, ZSCAN9, SCFD2, SPTB, INTS4, SYNRG, LYG2, TEC, BTBD8, ATG5, C2orf80, STOX2, DUOX2, C11orf65, MACROD1, DHX37, EYA1, ACACA, APBB2, SPATA13, TRIM17, HID1, KSR2, WDR44, SRD5A3, TNS4, EPCIP, BOD1, CNTN4, ITGA2, LYAR, CNTLN, PLEKHA5, DNAAF19, ADAM10, RGP1, GOLT1A, SPR, RWDD4, RPL6, APEX1, TRH, TM9SF1, PPP1R18, KLF2, ASAH2, MEOX2, GPR161, ZNF605, TRIM36, CLDN17, GALNT6, BLOC1S4, CACNA1A, CNDP2, ANO4, KIF13A, NMNAT2, NAV2, TNFRSF19, DNTT, CNN2, LARS2, TRIM54, CILP2, LYPD1, LANCL3, DOT1L, C1QTNF7, CACNG3, TMEM217, B3GALNT2, BRINP3, VASH1, SLC9A2, SELENOS, TUBD1, MMP27, TAS2R5, SNCAIP, LRRK2, TMEM255B, NEU3, CFH, KCNH7, TSKS, MMP3, BLTP3B, SMARCAL1, PNPLA4, BICD1, RANBP17, GFAP, GALNTL5, VGLL1, ATRNL1, SH2D7, OR1E2, VWA3A, ABCC3, EIF2A, PRSS50, PTPRS, ADCY5, NCAM1, AFF3, PBLD, CTBP2, MLIP, SASH1, KLRF2, COL7A1, EGFL6, FRAS1, ATP13A4, UGDH, CNTNAP5, AOAH, TBATA, TBCE, SORCS3, CAMTA1, HPGD, CD320, TRIM4, VIL1, TMEM131, TTLL7, PRKN, GMPR2, ITPKB, SYNPO2, CDYL2, SATB2
Column: 12864_2025_11541_MOESM1_ESM.xlsx-Supplementary_Table_S11-Unnamed_4

Genes (1517): MYH13, IL9, TMEFF1, TMEM177, FBXO32, TYW1, MYOC, VWA3A, NPAS2, PARVG, LRRC58, FRAT1, SLC30A3, ARNT, PRKD2, SNX5, MMS19, UBAP1, NDUFA5, ENGASE, DAPL1, MINK1, KBTBD8, SLC19A3, OTOP1, VWA8, CDH4, GPC6, SMG5, HERC3, EPM2AIP1, PDAP1, HTR2A, PPP3CA, LMO7, SYS1, PPARA, ACAP2, VAMP4, ABR, PPP1R14A, MAP3K10, CRACR2A, CREBBP, HERC5, SERPINF2, KLRD1, PABPC4, TCERG1L, CACNG3, POLR3B, COL4A5, MRTFA, WDR38, KRT4, ANO3, ID4, NPM1, FHL5, SLC17A6, AKAP7, KANSL2, C1orf87, IRAG1, PTCD1, PSPH, DLEC1, PRELID1, AGBL1, CAPRIN2, PEX6, SLC46A2, XRN1, PLD5, SRCAP, DNAJA4, SLC44A5, RBM20, PTCD2, FIBIN, PSAP, DCTPP1, PDE8B, DCK, NAALADL1, PDCD5, UTP4, ZNF777, NCR3, ABCA9, EREG, QRSL1, LSM8, VMP1, NEBL, PLCD1, TRIM4, KICS2, PCDH10, ACACB, BTAF1, PGBD5, ANXA2, CAMK2B, TMEM232, COPS8, NRG3, PSD3, SPRED3, TMEM231, CNNM1, EPB41L5, THBS2, PTPRO, PDE1C, ARRB1, RPL7, GLE1, AGPAT2, CXXC1, MTMR14, DNAH12, EXOC1, NKD1, TEKT3, RBFOX1, MARCO, MAPK13, PRR32, OR10A5, PHLDB2, KIF18B, SLCO6A1, NUMB, HOXB2, SFMBT2, RIC8B, BTF3, UBE2O, UBE4B, CC2D1B, RBMS3, GABRA3, SERPINA11, DOCK4, RPL35, SNAPC5, HAUS6, COPB1, BBS7, PPP1R3C, MTARC1, NIM1K, SETMAR, ARHGEF17, OR1A1, ANKRD11, PSTPIP2, XKR4, ZSCAN25, SNX29, FH, SLC24A4, B4GALNT3, ELAVL1, DMD, RNLS, TIMM44, BCAR3, RRP12, LCTL, EYA2, FAM180A, ERGIC3, FARP2, GBA2, PALM2AKAP2, TMEM160, MGME1, ASB18, SPTLC1, LARP4, SLC9A9, NFKBIZ, TTC38, NIPSNAP2, TTLL8, GALNT6, AOAH, VCAM1, COL26A1, OR2S2, PGAM1, ZNF804A, AGBL2, FADS2, NALCN, SPSB1, PI4K2B, CLASP1, PPP2R2C, GATAD2A, MOGAT3, TMEM132B, POPDC1, CSMD2, ATG4A, SCN2A, TMEM100, EXOC4, NCK1, RALYL, AKAP10, FMN1, TMEM128, DDX59, MISO1, GLRA2, OR2AJ1, PTPN14, MTM1, GADD45G, EVC2, GLI2, NUTM2D, EIF2AK3, MAML3, MTRF1, BAALC, PCSK5, EMX1, FOXN3, LMOD2, PPFIBP1, MAP3K4, TMEM185B, CUL5, ZNF688, KMO, COL14A1, FADS3, PCNX1, DNASE1, PARD6B, TRIM54, DZIP1, BMP5, PEX1, ZYG11B, ERGIC1, FRAS1, SACK1C, KBTBD13, BDKRB1, PLEKHH2, NUP205, BIN2, GBA1, CNPY1, OR2D2, NPSR1, PBX4, NDRG1, KDELR1, PJVK, UQCC1, USP6NL, NEO1, TIMD4, ACE2, MYB, GINS3, PARD3, KRT80, RHBDF2, HAND1, XIAP, NAP1L2, TENM4, PIK3CB, PEBP4, MSR1, SORL1, NMNAT3, MAN2B2, MRPL37, OPCML, TM4SF20, CDK7, TMC1, S100A11, PDE11A, TMEM248, SNCA, CNMD, NHEJ1, ATP13A5, VSTM1, EPHA6, APPL1, METTL16, MYO1E, PCDH1, ANKRA2, WIF1, PALLD, KIF18A, SYBU, GUCY1B1, RGS6, ST18, RASGEF1C, MATN4, ZDHHC16, RNF31, EMP2, KPNA7, MACC1, CAVIN2, ITGA2, GALNT7, FNDC3B, BICC1, SRGAP1, TMEM35B, SLCO2B1, VIP, EXOC3L2, ZNF549, KALRN, SIAH2, DHFR, WDR44, IQUB, CRB1, ATP2B4, EDN2, OR5AU1, ICA1, RAB38, ACAT1, GPR155, FARS2, MMP24, TLN2, SH3PXD2B, MOCS2, ETV3, VPS8, ITPR2, ZDHHC14, FTCDNL1, NUAK2, NPBWR1, RAP1GDS1, SKIC8, MAPKAP1, RBM27, AFF3, VNN2, MIPEP, RABGAP1L, LRRC66, WDSUB1, ADGB, SCFD1, LPCAT3, GABRB3, EIF4E3, LINGO2, GRM3, TMEM161A, ARPC1A, TNFRSF19, RAB13, PGK2, TMEM218, CCDC170, POU2F2, SLC47A2, MED10, CFTR, DMXL1, SBDS, VSIG1, DHTKD1, NRAP, MLIP, GADL1, CPM, ATP12A, ADAMTSL4, USP11, MOV10L1, TMEM201, KIF12, NEU3, NCOR2, CEL, ABCG5, MGLL, PENK, SH3RF2, RPL10, CHMP4A, TRPC1, CYP26A1, SOD3, ABCC12, TNKS, CPPED1, RUNX1, COG3, ISLR, ADD3, NME8, QTGAL, ARHGAP1, SH3RF1, RPLP1, QDPR, ENDOD1, GALNT8, SLC71A2, PDE4B, PLPP4, CATSPERT, BEND5, FSTL5, MNT, NLN, ZNF333, KIF21A, ANKEF1, RBMS1, CCNA2, PRSS58, PECAM1, FSHR, EHD1, DHX35, DHX38, TRAPPC9, REC8, CCDC125, NDST4, IRAK2, CDK6, SDHAF3, GNB4, SDE2, STK4, SH3GL2, ACACA, MITF, C19orf44, SEPTIN4, NMT1, PPP1R7, ANTXR2, SIGLEC5, SULT6B1, PAQR3, ZDHHC22, MGAT5, ATG5, SETD7, PEAK1, SLC37A2, MARCHF1, CXADR, IQCK, MKX, PHETA1, SERPINA12, MUC16, SULF2, TPRKB, CELF6, CPSF4, ZNF219, SERPINF1, CATSPERG, TNFRSF1B, TTC7B, NTN1, SLC24A1, ZC3H4, NRXN3, NOX4, HIBADH, ACSF3, PCDH12, PLIN2, BATF2, NEMP2, MAD1L1, PAX1, KCNQ5, SMAD2, NXF3, KIAA1755, VMO1, HS6ST1, ATP8B4, TGFBR2, LRRTM3, MOSPD2, LOXL4, MTARC2, SLX4, PARP1, FANCC, NLRC3, RNF25, CUL2, ZSWIM8, TPST1, TMEM237, SPATA18, CLDN10, FIRRM, SWAP70, VPS37D, GPC4, TSSK4, IFIT1, C2orf78, PLSCR4, CWC27, LTBP1, TRAK1, XDH, GPATCH2L, GRID2, MEMO1, IL2RB, USP1, PABIR2, ZNF764, DTNA, SGCG, SLCO5A1, PNPLA4, PDSS2, PCTP, SMC6, PIP5K1B, USP38, ZFP42, COPS3, MYL11, DHX37, TTC29, LRP1B, PRKRA, EMC9, RNF141, NPAS3, MAPK14, STK3, COL4A6, SPTBN1, ADAM12, LANCL1, HEXIM1, ARID5B, DHX29, GNAQ, HCN3, PPM1H, ITPKB, CDH23, AZGP1, THNSL2, ICA1L, KNOP1, TAGAP, PRRC2A, ZNF507, MYF6, PEAK3, PLCE1, DOCK7, GTF3C5, PTPRN2, PDCD6IP, HK2, FMN2, ELFN1, NTRK2, CDH15, TACC2, KCNK3, NUDT3, SPAG9, PIMREG, PLPP1, SMYD3, SCCPDH, PDE4D, LARS1, HIGD1B, RPL4, SMYD4, KCNMB2, LIMD1, TRPM6, MN1, USH2A, STIP1, NUP210L, TBC1D19, KCNS3, MBOAT2, GOLGA5, DDX24, TRPM3, SCYL3, C5, XPNPEP1, LIMA1, PRKG2, NUDT5, TEK, GAB2, TOX3, RYR2, RPS6KC1, AIF1, YKT6, ZNF550, PDE5A, CILP2, DENND4A, HK1, PPM1L, SYNGR4, TASOR, PHYHIPL, SLC51B, DAB1, LRRC7, ANGPTL4, PLEKHM3, RASGRP4, ATP6V1C1, SCG5, ANKRD55, DSC1, TBL2, MYO5B, FSD1L, MFF, FBN3, TCF7L1, HOXB1, RNF212B, KIF6, WDR11, TYW5, WDR81, SRGAP2, KIF15, FCGBP, PON1, WASHC1, CTXN1, TMEM170A, BANF2, TSNAX, DLGAP3, RGS9BP, ERI3, MOS, MARCHF2, CDKAL1, RNPEP, HIPK2, IL1RAP, TIMCC, EXOC6, KHDRBS2, TNIK, SYT7, PTPRS, COL27A1, SMARCAL1, MGAT5B, FRMD7, CNPPD1, CDC42SE2, LRIG3, TF, MEGF6, MSANTD4, TYRP1, MYLK, FNTB, TATDN2, NRK, ZNF114, KCNK1, MRC1, MACROD1, RTN4IP1, GDF3, MCIDAS, ANKRD27, PDE1A, FAM216B, SPTB, ITGBL1, PSMB6, BTBD3, ZFYVE9, RASL12, BMX, EGFL6, ADGRL3, AMPD3, SLC16A12, ADAMTS18, CAMK1D, BMP2K, SHANK2, DARS2, ZNF599, IFI16, IGSF23, SCN9A, SLC12A6, THAP12, MRPL12, GTF2E2, ARHGEF3, RALGPS2, GRPR, ARL6IP6, WNT3A, NGRN, TLX3, ABCA10, ASB15, NETO1, IFIT3, CREB3, STYXL2, ETS1, IPO4, REP15, STC2, SLC25A45, MTMR4, LINGO3, ZNF326, DPH5, TIGD3, UBE2QL1, LCT, STOX2, ANXA6, PTH1R, PAWR, GPR107, R3HDM1, STK35, MAGOHB, WDR36, STRA6, NFIA, MYPN, CACNA2D3, NAT1, ADCY10, JAKMIP2, COL9A1, TSPYL2, B3GALNT2, STAU1, ARID3A, MPV17, RNF14, LPCAT4, GTSE1, LPL, MCHR1, BTNL9, UST, BTBD8, OSMR, CNBD2, OGN, SH2D1B, ULK2, QSOX1, COMMD2, CTTN, ESYT3, NDUFAF7, PGAP6, MAML1, SNAP47, EFTUD2, CTNNA3, DRC11, USP13, FKBP15, C9, FLNB, LDB2, GRIK5, ZNF792, RP2, DCLK1, DST, SLC25A32, STN1, PTPN1, AASS, CDK15, TUBD1, NRROS, SPATA31F3, FAT4, CYB5R5, TBC1D22A, CDH17, TRMU, SACK1D, RANBP3L, ARHGEF10, ZNF408, ELMO1, PRKN, PPP1R15B, NUTM1, JAKMIP1, TBCA, EGFL7, SUPT3H, YBX2, UPF2, TCERG1, ZMYND8, PSMD8, SLC13A4, GOLGA1, PRKD1, PDHB, FNBP1, ORC1, CCDC150, RNPS1, BRWD1, ST3GAL1, TFAP2D, CERCAM, CCDC149, NAV2, CTBP2, ZNF532, GCLC, AGFG1, N4BP1, SMC3, ACOX2, NOS1AP, RPS6KB1, PLCD3, MARK1, CRISPLD1, SLC16A10, CAMK4, RGS7, CLIC5, ATP1B1, NAALADL2, ATG2B, CCNY, CKAP5, FTH1, SCAF8, NKAIN3, PRKRIP1, OPRK1, RALGAPB, HEXIM2, OSR1, HMGB2, SPINT2, BDNF, OR10J1, CYYR1, DIAPH3, WDR49, NLGN1, ZRANB1, GNA14, LSM7, TMEM253, SORBS1, ORM1, PPP1R16B, MTUS2, RYR1, FAM124B, C1S, NPR1, FZD3, SCAMP3, GNMT, FMNL2, BHLHE41, IGSF9B, ABCA6, KNSTRN, VIT, DSC2, RAB32, TM9SF1, OAZ1, FREM1, HMCN1, IFI44L, BGLAP, PTPRF, SUCLG1, TMEM233, SLC35D3, NTNG1, TNFRSF8, CATSPER3, ZNG1B, UTRN, KLHL42, PRPF40A, VEGFA, NEGR1, TRIO, C11orf65, PRICKLE2, FOXJ2, CALR3, FKBP9, FAM107A, ADAMTSL3, SEMA6D, C1QTNF1, NHLRC1, C1R, TPMT, R3HCC1L, GNG8, KIF4A, BICD1, BRMS1L, BOD1, RELN, ZNF462, ANKUB1, MYO7A, HRH4, VPS45, TLN1, B3GALT1, ARHGEF40, ZNF416, CHST6, KSR2, GALNT13, CREB3L4, DYSF, PLD2, KLF7, PIK3C2B, RNF150, ROR2, BLTP3B, PTPRD, POT1, DENND2A, XRCC6, GUCY1A2, SH3BP4, RPL12, LRRC2, MFSD6, JTB, ECM2, WWOX, GRIN2D, NTRK3, AFG2B, CABYR, PSMD10, SPN, NLRP11, MYBPC1, SFI1, CDK2, ZNF608, GFAP, ADRA2A, TYR, HSPH1, SUN5, COL15A1, SHISAL2B, SNX19, SLPI, SLC1A7, KBTBD7, RTP3, CEBPZ, BTBD9, MAML2, SORCS1, SHOC2, CD82, TJP1, ZNF536, SATB2, UBTD1, GCFC2, CLSTN1, PON2, C16orf54, PDE2A, C20orf173, FANCB, LIMK1, VRK3, DPY19L3, STK36, FNIP2, CAPN2, MAP2K1, PLCB1, PHEX, RPS10, RMDN2, SLC22A31, ADGRF5, BRINP3, ARK2N, SLC24A2, KRTAP15-1, TMPRSS11A, AFF2, SYTL3, OTUD7A, KRT84, TRAPPC8, NADK2, BAZ2B, PRKD3, HUWE1, NEK7, KDM1B, ENTREP3, ASAH2, TMPRSS11E, QPRT, NAV3, P2RY6, USP36, ATM, SLC16A7, FBXO45, GVQW3, ASB6, SPMIP2, TSPAN9, GEMIN8, FOXP1, LRATD1, SLC7A8, INTS3, PKNOX2, IGDCC3, ST6GALNAC3, IVL, NT5DC1, PMF1, CHCHD3, ERAP2, COL3A1, SHISAL1, LEO1, SLC8A1, CDK14, CREB5, CD83, BAHCC1, PPP4R4, HNMT, CNTN4, DCC, CLIP4, MRPS35, KCNU1, MUSK, ARHGEF26, DPYD, BCS1L, ACBD4, CNTNAP4, TXNL4B, MEF2B, RYK, TJP2, PCMTD1, UVRAG, TTC24, TGM6, OR2L2, EPHA3, RGS3, MPDZ, CDK16, LAMA2, ZNF689, CCDC85A, THRB, DNAH7, TKTL2, SPDEF, CD96, ATP5MF, MTSS1, ASB17, MAGI2, DSG1, SEPSECS, TIMP2, LRP4, NOL11, KCNMB3, AKNA, PPP2R5D, DMRTB1, PTPRQ, SQOR, MRPL15, STAMBP, SYNJ2, DNAAF19, ANXA10, SLC12A1, SWT1, LIMCH1, LRIG2, PEBP1, PAQR6, GLIS3, AAR2, NWD2, TMEM132D, MECOM, ACSL6, DIAPH2, ADGRE5, CCDC34, TENM1, CRYBG3, HBQ1, ANXA5, TTC39C, CADM3, CFAP221, ZNF655, SCN3A, SHROOM2, PRR14, DUSP11, CELA1, FNBP4, GATAD1, DBX2, NT5C3A, FSTL1, GPR173, HUNK, ZNF383, DPYSL3, TMEM163, DNTT, PRKAR2A, MAX, KCTD3, TACR2, TRAP1, KCNT2, MRPS27, CSTPP1, TBCE, PYURF, ALDH3A1, TLR5, GNB5, COL24A1, TBCK, SPR, AMOTL2, PIBF1, ITSN1, XYLT1, MINDY4, HBM, THSD7A, IFI27L2, NMUR2, CIB4, CALN1, CAMTA1, LSM14A, TRH, SPATA6, EIF4EBP2, CANT1, TACC3, MRPS9, YJEFN3, OTOA, ITPK1, SNTB2, DNAH17, HIVEP3, NTAQ1, TMOD3, BOD1L1, CDS1, KIF13B, EIF4H, AHI1, SPTBN5, GJC3, ITGA9, SLC25A13, CDH13, TLL2, OR2T2, CDC42BPG, ZWILCH, KCNMB1, PSME2, OR2B2, HDAC9, UGGT1, TSKU, CENPP, ADGRE2, TOMM34, TGFBR3, SLC36A4, MMP16, PLA2G4B, JAK1, POGLUT3, DESI1, SLC2A12, GRM1, MPP7, DTNBP1, MDGA2, ZMAT4, PXK, EIF6, PKHD1, TMPRSS6, TANC2, ZNF181, STAC, ARMH4, KRT85, GUCY1A1, CDCA5, NDST2, PVR, ARPIN, GNPDA1, COL11A1, UBXN4, SDC4, GRIA3, ERICH6B, AGBL4, PITPNM3, PARP6, EZR, GDF5, SH3TC2, DGKI, MINAR2, IFT22, IQGAP3, PIK3AP1, CASP7, LRRFIP2, RRM2, THSD4, BABAM2, MAIP1, TMEM184A, HTR4, CARD11, WWC2, PRRC2C, DCAF6, CADM2, LTV1, TSPAN5, HP, LYAR, RPS4X, PIAS2, WBP2NL, EPB41L4B, RGS7BP, PIEZO1, SNX15, SMAGP, ARPC5L, AKAP9, METTL15, ZBTB37, C2orf69, ATP5PO, GPR161, CACNG6, OPRM1, SUSD4, SLC7A3, MYZAP, TMEM156, IRX6, SAC3D1, FRAT2, NELL1, STIM1, ANKS1B, ATP13A4, NSG2, MMP27, MAPKBP1, FRYL, ISX, F2, DACT3, IREB2, METTL13, HOMER1, CORO2B, CNDP2, ICAM2, ATP1A3, TAF9, MRO, RASSF8, NOS1, AANAT, LOXHD1, GAB1, DOCK1, OR10A4, DYNC2LI1, DAG1, RIN2, APBB2, F5, SGK1, IL1RAPL2, VPS35L, P4HA3, RBPMS, TNIP3, WNT5A, SLIT2, DCAF8, HCCS, PTPRG, COX5B, FBXL13, FER1L6, ARMC10, MSN, WNT9A, CCDC12, MYCBP2, HSFY1, PLAG1, TIMM22, RASAL1, IFI44, ACTR3, OVOL2, THBS3, HERC6, TASP1, NYAP2, MAP3K14, SEPHS2, GPR151, TTN, NDFIP2, ITGA5, PARP11, IFIT5, ADAMTSL1, IGBP1, CDYL2, GDPD2, CNTNAP5, SYT1, HBZ, FUOM, RANBP17, BNIP2, ARAP2, DLAT, MTX1, BTG3, ZNF804B, GATAD2B, MDGA1, BSN, RAB33B, SCARA5, SELE, RNF157, DYRK1B, SLC27A3, TUSC1, ST6GALNAC2, RTL9, KCTD6, SPPL2B, SOX1, EPC1, TSPAN3, CRYBG1, RORA, PTPRK, ZNFX1, SLC25A42, ANAPC4, ERAP1, ADCY5, PLEKHA5, PKM, CTSC, CNTNAP2, ALS2, ZBTB49, DGKG, RTL8A, LRRK2, CHN2, WDR41, DISP1, CDC26, NUDT19, DSTN, BANK1, RPL6, NTNG2, MANSC4, SORD, DLG3, GALNT18, HNRNPH1, DNA2, ADTRP, ZNF574, ATP10B, SLC35D2, ATP5ME, IDH1, CACNA1E, CNPY3, PAPLN, FAT3, INSIG2, FRMD6, GDPD4, KCNG1, ABT1, HCN4, MLH1, CMTM8, GLRB, RAB11FIP4, ZRANB3, SLC4A8, SUB1, FAM187A, EIF3E, SUGCT, DROSHA, DELE1, GOT1, LMTK3, RABGEF1, SHISA6, RALGAPA1, RASAL2, RASGRP3, USP47, PPM1B, ALMS1, KHDRBS3, UFL1, POPDC3, TGFBI, MMP3, PCDH9
Column: 12864_2025_11541_MOESM1_ESM.xlsx-Supplementary_Table_S12-Unnamed_4

Paper: PMC11987376 (part 3 of 8)
